Paper: PMC8886025
Source: Rummagene, which extracts columns of genes from supplementary tables. Genes are given as human symbols even where the study used another organism, and not in the table's order.

Column: Table1.xlsx-List_of_169_GT_genes-Supplementary_Table_1_List_of_169_glycosylation_modification_genes_used_in_this_study
Caption: Click here for additional data file
Genes (167): A4GALT, A4GNT, ABO, ALG1, ALG10, ALG10B, ALG11, ALG12, ALG13, ALG14, ALG1L2, ALG2, ALG3, ALG5, ALG6, ALG8, B3GALNT1, B3GALNT2, B3GALT1, B3GALT2, B3GALT4, B3GALT5, B3GALT6, B3GAT1, B3GAT2, B3GAT3, B3GNT2, B3GNT3, B3GNT4, B3GNT5, B3GNT6, B3GNT7, B3GNT8, B3GNT9, B4GALNT1, B4GALNT2, B4GALNT3, B4GALNT4, B4GALT1, B4GALT2, B4GALT3, B4GALT4, B4GALT5, B4GALT6, B4GALT7, C1GALT1, CHPF, CHPF2, CHSY1, CHSY3, COLGALT1, COLGALT2, CSGALNACT1, CSGALNACT2, DPM1, EOGT, EXT1, EXT2, EXTL1, EXTL2, EXTL3, FUT1, FUT2, FUT3, FUT4, FUT5, FUT6, FUT7, FUT8, FUT9, GALNT1, GALNT10, GALNT11, GALNT12, GALNT13, GALNT14, GALNT15, GALNT16, GALNT18, GALNT2, GALNT3, GALNT4, GALNT5, GALNT6, GALNT7, GALNT8, GALNT9, GALNTL6, GBGT1, GCNT1, GCNT2, GCNT3, GCNT4, GCNT7, GLT1D1, GLT8D1, GLT8D2, GXYLT1, GXYLT2, GYG1, GYG2, GYS1, GYS2, HAS1, HAS2, HAS3, LFNG, MFNG, MGAT1, MGAT2, MGAT3, MGAT4A, MGAT4B, MGAT4C, MGAT5, MGAT5B, OGT, PIGA, PIGB, PIGM, PIGV, PIGZ, POFUT1, POFUT2, POFUT3, POFUT4, POGLUT1, POGLUT2, POGLUT3, POMGNT1, POMGNT2, POMT1, POMT2, PYGB, PYGL, PYGM, QTGAL, QTMAN, RFNG, ST3GAL1, ST3GAL2, ST3GAL3, ST3GAL4, ST3GAL5, ST3GAL6, ST6GAL1, ST6GAL2, ST6GALNAC1, ST6GALNAC2, ST6GALNAC3, ST6GALNAC4, ST6GALNAC5, ST6GALNAC6, ST8SIA1, ST8SIA2, ST8SIA3, ST8SIA4, ST8SIA5, ST8SIA6, STT3A, STT3B, UGCG, UGGT1, UGGT2, XXYLT1, XYLT1, XYLT2

Column: Table1.xlsx-List_of_169_GT_genes-Unnamed_1
Caption: Click here for additional data file
Genes (168): A4GALT, A4GNT, ABO, ALG1, ALG10, ALG10B, ALG11, ALG12, ALG13, ALG14, ALG1L2, ALG2, ALG3, ALG5, ALG6, ALG8, ALG9, B3GALNT1, B3GALNT2, B3GALT1, B3GALT2, B3GALT4, B3GALT5, B3GALT6, B3GAT1, B3GAT2, B3GAT3, B3GNT2, B3GNT3, B3GNT4, B3GNT5, B3GNT6, B3GNT7, B3GNT8, B3GNT9, B4GALNT1, B4GALNT2, B4GALNT3, B4GALNT4, B4GALT1, B4GALT2, B4GALT3, B4GALT4, B4GALT5, B4GALT6, B4GALT7, C1GALT1, CHPF, CHPF2, CHSY1, CHSY3, COLGALT1, COLGALT2, CSGALNACT1, CSGALNACT2, DPM1, EOGT, EXT1, EXT2, EXTL1, EXTL2, EXTL3, FUT1, FUT2, FUT3, FUT4, FUT5, FUT6, FUT7, FUT8, FUT9, GALNT1, GALNT10, GALNT11, GALNT12, GALNT13, GALNT14, GALNT15, GALNT16, GALNT18, GALNT2, GALNT3, GALNT4, GALNT5, GALNT6, GALNT7, GALNT8, GALNT9, GALNTL6, GBGT1, GCNT1, GCNT2, GCNT3, GCNT4, GCNT7, GLT1D1, GLT8D1, GLT8D2, GXYLT1, GXYLT2, GYG1, GYG2, GYS1, GYS2, HAS1, HAS2, HAS3, LFNG, MFNG, MGAT1, MGAT2, MGAT3, MGAT4A, MGAT4B, MGAT4C, MGAT5, MGAT5B, OGT, PIGA, PIGB, PIGM, PIGV, PIGZ, POFUT1, POFUT2, POFUT3, POFUT4, POGLUT1, POGLUT2, POGLUT3, POMGNT1, POMGNT2, POMT1, POMT2, PYGB, PYGL, PYGM, QTGAL, QTMAN, RFNG, ST3GAL1, ST3GAL2, ST3GAL3, ST3GAL4, ST3GAL5, ST3GAL6, ST6GAL1, ST6GAL2, ST6GALNAC1, ST6GALNAC2, ST6GALNAC3, ST6GALNAC4, ST6GALNAC5, ST6GALNAC6, ST8SIA1, ST8SIA2, ST8SIA3, ST8SIA4, ST8SIA5, ST8SIA6, STT3A, STT3B, UGCG, UGGT1, UGGT2, XXYLT1, XYLT1, XYLT2

Column: Table1.xlsx-List_of_169_GT_genes-Unnamed_3
Caption: Click here for additional data file
Genes (43): ALG9, B3GALNT1, B3GNT3, B3GNT8, B4GALNT2, B4GALT1, COLGALT1, EOGT, GALNT15, GALNT16, GALNT18, GCNT1, GCNT4, GCNT7, GXYLT1, GXYLT2, GYG1, GYS1, HAS1, POFUT2, POGLUT2, POGLUT3, POMGNT1, ST3GAL1, ST3GAL2, ST3GAL5, ST3GAL6, ST6GAL1, ST6GAL2, ST6GALNAC1, ST6GALNAC3, ST6GALNAC4, ST6GALNAC5, ST6GALNAC6, ST8SIA2, ST8SIA3, ST8SIA4, ST8SIA5, ST8SIA6, STT3A, UGGT1, UGGT2, XXYLT1
